Source: Rummagene, which extracts columns of genes from supplementary tables. Genes are given as human symbols even where the study used another organism, and not in the table's order.

Genes (82): ACTB, ARID1A, ATM, B2M, BCL10, BCL2, BCL7A, BIRC3, BRAF, BTG1, BTK, CAMK2D, CARD11, CD58, CD79A, CD79B, CHEK2, CREBBP, CXCR4, DDR2, DNMT3A, DTX1, EBF1, EP300, EZH2, FAS, FAT4, FHIT, FIP1L1, FOXO1, FUS, GNA13, H1-2, H1-3, H1-4, H1-5, H2BC12, IGLL5, IKBKB, IKZF1, IKZF3, IRF4, IRF8, KLF2, KLHL6, KMT2D, MEF2B, MYC, MYD88, MYOD1, NCOR2, NOTCH1, NOTCH2, P2RY8, PARD3, PAX5, PIM1, PLCG1, PLCG2, POU2AF1, PRDM1, PTEN, PTPN1, PTPN14, SCRIB, SF3B1, SGK1, SMARCA4, SOCS1, SPEN, STAT6, SWAP70, TAF1, TBL1XR1, TET2, TNFAIP3, TNFRSF14, TP53, U2AF1, USP6, YY1, ZFHX3
Column: 41375_2018_82_MOESM10_ESM.xlsx--Unnamed_7
Caption: our four small B-cell lymphoma cohorts, i.e., NMZL, EMZL, SMZL, and LPL (Suppl. Table **9**)  Suppl. Table 9

Genes (18): ATM, B2M, BCL2, BTG1, CD58, CDKN2A, CREBBP, CXCR4, EBF1, EZH2, GNA13, H1-2, H1-3, H1-4, H1-5, H2BC12, IKZF1, MEF2B
Column: 41375_2018_82_MOESM5_ESM.xlsx-Tabelle4-Suppl_Table_4_Custom_lymphoma_panel_for_targeted_sequencing
Caption: to the COSMIC database (release v82) and the literature [26]. In the final design 1**4**  Suppl. Table 4

Genes (13): MYC, P2RY8, PAX5, PIM1, PRDM1, PTEN, PTPN1, S1PR2, SOCS1, TBL1XR1, TNFAIP3, TNFRSF14, TP53
Column: 41375_2018_82_MOESM5_ESM.xlsx-Tabelle4-Unnamed_1
Caption: to the COSMIC database (release v82) and the literature [26]. In the final design 1**4**  Suppl. Table 4

Genes (19): ABL1, ACTB, ACTG1, ARID1A, ATR, BCL10, BCL2L11, BCL6, BCL7A, BCR, BIRC3, BLM, BRAF, BTK, CALR, CAMK2D, CARD11, CCND1, CCND3
Column: 41375_2018_82_MOESM5_ESM.xlsx-Tabelle4-Unnamed_2
Caption: to the COSMIC database (release v82) and the literature [26]. In the final design 1**4**  Suppl. Table 4

Genes (19): CD274, CD79A, CD79B, CELSR2, CHEK2, CIITA, CTNNB1, CUL4B, DDR2, DDX6, DNMT3A, DTX1, EP300, ETS1, FAS, FAT1, FAT4, FBXO11, FBXW7
Column: 41375_2018_82_MOESM5_ESM.xlsx-Tabelle4-Unnamed_3
Caption: to the COSMIC database (release v82) and the literature [26]. In the final design 1**4**  Suppl. Table 4

Genes (19): FHIT, FIP1L1, FLT3, FLT4, FOXO1, FUS, ID3, IDH1, IDH2, IGLL5, IKBKB, IKZF3, IRF4, IRF8, JAK1, JAK2, JAK3, KIT, KLF2
Column: 41375_2018_82_MOESM5_ESM.xlsx-Tabelle4-Unnamed_4
Caption: to the COSMIC database (release v82) and the literature [26]. In the final design 1**4**  Suppl. Table 4

Genes (18): KLHL6, KRAS, LRIG3, LRP1B, MAML2, MAP2K1, MCL1, MTOR, MYD88, MYOD1, NCOR2, NFKBIE, NFKBIZ, NOTCH1, NOTCH2, NRAS, PARD3, PCM1
Column: 41375_2018_82_MOESM5_ESM.xlsx-Tabelle4-Unnamed_5
Caption: to the COSMIC database (release v82) and the literature [26]. In the final design 1**4**  Suppl. Table 4

Genes (19): PHF6, PIK3CA, PIK3CD, PIK3R1, PLCG1, PLCG2, POU2AF1, POU2F2, PTPN11, PTPN14, PTPRD, PTPRK, RELN, RHOA, SCRIB, SF3B1, SGK1, SH2B3, SMARCA4
Column: 41375_2018_82_MOESM5_ESM.xlsx-Tabelle4-Unnamed_6
Caption: to the COSMIC database (release v82) and the literature [26]. In the final design 1**4**  Suppl. Table 4

Genes (19): NSD2, SPEN, STAT3, STAT5B, STAT6, SWAP70, TAF1, TBX22, TCF3, TET2, TLN2, TRAF3, TRRAP, U2AF1, UBR5, USP6, XPO1, YY1, ZFHX3
Column: 41375_2018_82_MOESM5_ESM.xlsx-Tabelle4-Unnamed_7
Caption: to the COSMIC database (release v82) and the literature [26]. In the final design 1**4**  Suppl. Table 4

Genes (7): BCL2, BCL6, BRAF, CD5, FCER2, ITGAE, MME
Column: 41375_2018_82_MOESM3_ESM.xlsx-Tabelle1-Suppl_Table_2_Antibodies_FISH_probes_and_conditions_used_for_immunohistochemical_stainings
Caption: conditions, and cutoffs as well as FISH probes used are given in Suppl. Table **2**  Suppl. Table 2

Genes (540): A1BG, AADACL3, ABCA10, ABCA13, ABCC12, ABCF3, ABHD14B, ACADL, ACIN1, ACSL5, ACTB, ACTG1, ACVR1B, ADAMTS2, ADCY4, ADGRB3, ADGRL2, ADGRL3, ADH5, ADM, AEBP1, AFTPH, AGAP1, AGAP6, AGPAT3, AGT, AHNAK, AHSA1, AK7, AKAP13, ALK, ALPK1, ANAPC7, ANKK1, ANKRD30A, ANKRD31, ANKRD36C, AP1B1, ARFGEF3, ARFRP1, ARHGAP32, ARHGAP6, ARHGEF10, ARHGEF9, ASAP3, ASPSCR1, ATF7IP2, ATP10A, ATP2B3, ATP6AP1, ATXN2, ATXN7, AVPI1, B4GALNT2, BCAR3, BCL10, BCL2, BCL7A, BEST3, BIRC6, BPIFB1, BPTF, BRAF, BTBD8, BTK, C19orf33, CACNA1H, CACNA2D1, CACNB1, CACTIN, CADM2, CAMK2D, CARD10, CARMIL3, CAST, CATSPERB, CCDC102B, CCDC171, CCER2, CCNL2, CCRL2, CD79B, CD8B, CDHR5, CDSN, CEBPZ, CELA3B, CEP78, CFAP100, CFAP57, CFAP95, CFH, CHD3, CHLSN, CHTF8, CLCNKA, CLDN22, CLEC4M, CLIC6, CLN6, CMTR1, CMYA5, CNNM1, CNOT4, CNTNAP5, COX7B2, CPLANE1, CPNE7, CPS1, CREBBP, CRELD2, CRYZL1, CSNK1D, CTBP1, CTBP2, CTBS, CUBN, CXCL5, CXCR4, CYP46A1, DAGLA, DCAF12L1, DCHS1, DCHS2, DDR2, DHRS11, DLEC1, DNMT3A, DOCK4, DOCK6, DRD4, DSC3, DTX1, DUOX1, EBF1, EEF1D, EEIG1, EFCAB13, EHD4, EIF4ENIF1, EIF4G1, ELOA2, EME2, ENOSF1, EPOP, ERICH3, ETV5, ETV7, EZH2, FAAP20, FAM110C, FAM124A, FANK1, FAT3, FBRS, FCGBP, FEM1A, FEZF2, FHIT, FILIP1L, FIP1L1, FLNA, FOCAD, FOXO1, FREM2, FUS, FXN, GAA, GAD1, GAS2L2, GNAI2, GNAT1, GOLGA8H, GOLGA8J, GPR143, GPR149, GPR22, GPR85, GPRASP1, GPRIN2, GPS1, GRIN2C, GRN, GSAP, GUCY1A1, GUF1, H1-2, H1-4, H1-5, H2AC13, H2AC6, H2BC18, H4C8, HDAC10, HHIPL1, HLA-A, HLA-DMB, HLA-DQB1, HOOK2, HPGD, HSH2D, HSPA14, HSPE1-MOB4, HTR3E, HTT, IKZF3, IL1RAPL2, IL4I1, ING4, IQSEC1, IQUB, IRF2BP2, IRF2BPL, IRS2, IRX3, ITGB4, ITGB5, IVL, KALRN, KAT6B, KCNA10, KCNC1, KCNH7, KCNK6, KDM2B, KDM3A, KDM7A, KEL, KIAA1549, KIF13B, KIFC2, KLF2, KLHL14, KLHL35, KLHL6, KMT2D, KRT10, KRT76, KRTAP10-12, KRTAP10-9, KRTAP19-7, KRTAP4-12, KRTAP4-16, KRTAP4-7, KRTAP4-8, KRTAP4-9, KRTAP5-3, KTI12, LAMA2, LATS2, LBR, LCE1F, LCT, LDB3, LGALS7B, LITAF, LPIN3, LRRC43, LRRC8B, LRRIQ3, LY75, M6PR, MAD1L1, MAP1A, MAP1B, MAP2, MEA1, MECOM, MED1, MEF2B, MEOX2, METTL17, MIB2, MIER2, MOCS1, MPEG1, MRGPRF, MRPL19, MSANTD2, MST1, MUC16, MUC17, MUC4, MXD1, MXRA5, MXRA7, MYCBP2, MYH1, MYL7, MYO5B, MYOD1, MYT1L, NACA, NANOS2, NBPF1, NBPF9, NCKAP5, NCOR2, NEB, NFIL3, NKX2-1, NKX2-8, NLGN4X, NOD1, NOG, NPIPB11, NPIPB4, NRDE2, NRXN1, NSUN6, NXF1, NXPH4, OBSCN, OBSL1, OCRL, OGFRL1, OGG1, OLFM3, OR13A1, OR13C5, OR1J2, OR2A2, OR2C1, OR51A2, OR56A4, OR5AN1, OR5H1, OR5M3, OR6P1, OSBPL10, OTOA, OVCH2, PABPC1, PACS1, PAN2, PANK2, PAPLN, PATL2, PCDH10, PCDH15, PCDHA6, PCDHA7, PCDHB10, PCDHB8, PCDHGB1, PDE4B, PDE4C, PDE4D, PDZD4, PDZRN4, PER3, PFKFB1, PGCKA1, PIK3C2G, PIK3CB, PIP5K1B, PITX1, PKD1L1, PKDCC, PKHD1L1, PLCD4, PLCH1, PLEC, PLK5, PLSCR4, PLXND1, PMS2, PNLIPRP3, POLI, POLQ, POLR1B, POM121, POTEC, PPFIA1, PPL, PPP1R13B, PPP1R3A, PPP2R3A, PRAG1, PRAMEF4, PRB1, PRDM15, PRDM16, PRKAA2, PRKD3, PRL, PRMT2IP, PRPS1L1, PRRC2C, PSD3, PTCD3, PTCHD4, PTGFRN, PTPN6, RALY, RASGRF1, RASIP1, RBFOX1, RBMXL3, RELB, RERE, RFTN2, RFX8, RHCG, RIMBP3, RNF186, RNF213, ROR1, RRAGC, RTL1, RXRA, SACK1E, SASH1, SCNN1B, SCRIB, SDCCAG8, SEL1L3, SEM1, SEMA3E, SEMA5B, SEPTIN4, SETBP1, SFTPA1, SFTPA2, SGK1, SGSM1, SH2B3, SHC2, SHISA7, SIGLEC15, SIN3A, SLC25A42, SLC38A5, SLC49A3, SLC4A4, SLITRK2, SLITRK3, SMARCA4, SMC1A, SMC2, SOX18, SOX5, SP9, SPATA21, SPATA31A1, SPATA31E1, SPATA31H1, SPEN, SPOCK1, SPRY3, SPTBN5, SRGAP1, SS18L1, ST18, ST8SIA6, STARD8, STRN3, SUN2, SYNGR2, SYNPO2L, TAF1L, TAPBP, TAS2R8, TBC1D10C, TBCK, TBX22, TCHH, TEKTL1, TENM2, TET2, TEX13A, TEX55, THOC5, TLE1, TM6SF2, TMEM131L, TMEM144, TMEM184B, TMEM41B, TMEM94, TMPRSS15, TNFRSF14, TNR, TNRC18, TNS4, TPBG, TPP1, TRAPPC14, TRIOBP, TRIP6, TRMT11, TRPC7, TRPM2, TSHZ3, TSPOAP1, TTBK1, TTN, TUSC1, TXNDC2, TYRP1, TYW1B, UGT2A1, UNC13A, UNC80, USH2A, USP49, USP51, USP6, VCX3B, VIL1, VMA21, VPS13A, VPS39, VPS41, WDFY3, WDR27, YY1, ZAN, ZAR1L, ZC3H18, ZEB2, ZFHX4, ZFP36L1, ZFP62, ZFYVE28, ZIC5, ZKSCAN5, ZMYND8, ZNF276, ZNF300, ZNF347, ZNF358, ZNF439, ZNF471, ZNF536, ZNF627, ZNF658, ZNF687, ZNF729, ZNF878
Column: 41375_2018_82_MOESM9_ESM.xlsx-Supplementary_table_8-Unnamed_8
Caption: To characterize the genetic landscape of NMZL, we performed WES of **8**  Suppl. Table 8

Paper: PMC6224405
